Paper: PMC8692906
Source: Rummagene, which extracts columns of genes from supplementary tables. Genes are given as human symbols even where the study used another organism, and not in the table's order.

Column: thnov12p0657s2.xlsx-Table_S2-Supplementary_databases_1_Differentially_expressed_genes_between_0_2µm_Oxo-treated_cells_and_control_cells
Caption: Supplementary databases 1  Click here for additional data file
Genes (657): CCNB2, GYPC, ST3GAL5, CD274, MAMDC2, KALRN, PSAT1, PAPPA2, CENPL, STMN1, PARP2, EEPD1, SGO2, CDCA2, FBXO43, E2F8, LRRC55, CALCOCO1, HNRNPA2B1, PPP1R3B, UBA7, MEDAG, CX3CL1, PCNT, TMT1A, MAP1LC3A, TCF19, EXO1, RASGRF1, NPAS2, CDKN2D, VKORC1L1, TIMELESS, CCL2, FANCG, ARHGAP19, RRM1, IQGAP3, BUB1B, EVA1A, TSPAN13, CIT, RAMP2, DUSP3, ASRGL1, ICAM1, IL1B, PRRC2A, PLK4, SLC22A5, SMC2, ANGPTL4, RFWD3, GPRIN3, ADAMTS4, MBOAT1, ATAD5, TRIM59, ARL6IP1, PPP2R5D, PPDPF, SQSTM1, SPOCK1, HAUS8, ARSG, LMNB2, TNFRSF21, LDHA, SUV39H1, HHIP, PITPNC1, ADM, PHEX, NUP88, TIMP2, TLL1, SMPDL3A, CEBPD, HMMR, GNG7, PRND, KNSTRN, PLAC9, FILIP1L, ARHGAP11A, ASPM, ANKRD1, AJUBA, LHPP, GPSM2, SLCO2B1, MDC1, SHMT1, BRCA1, OXCT1, ADAMTS10, UHRF1, PTPN22, CNTRL, ERCC6L, PLLP, RDH11, TTK, C12orf75, CEP152, CCDC80, MLH1, CDC45, MOV10L1, STRIP2, PROSER3, CTSD, CENPO, CCNA2, ARHGAP11B, ADARB1, E2F7, MALL, NEK2, RPGR, POU2F2, CDH5, SCLT1, ANTXR1, ALS2CL, CMSS1, TICRR, CSE1L, CENPI, MEGF6, DNMT1, TMEM150A, C21orf58, H1-0, AK5, NEMP1, TPM1, FRAS1, ADCY4, EME1, PNMA2, HMGB2, MAGED2, LAMA5, PARP1, GSTM2, DHCR24, AURKB, UBE2S, FANCD2, ASF1B, COQ2, REEP4, ARHGEF28, RFC3, PCDH18, RELB, HNRNPH3, ADAM23, CHAF1A, GAS6, NUF2, CTSF, POC1A, TAP2, FRMD6, KIF23, TRIM16, PLEK2, CPQ, TOP2A, FANCI, TPX2, SLC35A1, PIK3CG, OR2I1, TSPEAR, SDC1, DTL, WNT5B, GRIK4, CDC25C, TAGLN, HIRIP3, PKN3, SMC1A, PXDC1, ADTRP, CHTF18, LRRC17, CMTM7, CCDC18, CARD16, BMP4, TSPAN6, PIK3R3, NDC80, PTTG1, ST3GAL6, ESPL1, TROAP, MYBL2, CCNF, PRC1, H2AC20, FCGRT, DIAPH3, NEURL1B, NDE1, NMT2, ATAD2, DNAJC9, H2AZ1, KIF22, GEMIN8, MAFF, ENTREP1, KIFC1, RBMX, DTYMK, ARSL, DARS2, PHF10, CNN3, CSF1, MXD3, MMP1, WNT9A, BCL6B, SLC1A1, MYL9, EVI2A, H2AX, SDC2, NASP, SHCBP1, TCIM, TUBGCP4, ARHGEF39, EDN1, FEZ1, PARPBP, CST1, TK1, ALG10, SLC20A2, ELOVL6, HYLS1, C1orf198, COL5A1, NCAPD3, TUBB4B, MVB12B, LRRC8D, KIF20A, CDC20, DIAPH1, CACYBP, SMAD6, RNF26, NCEH1, MERTK, LDLR, WFS1, CAPN11, LAMA3, DEPDC1B, ACSF2, TUBA1B, SLC15A4, DBF4, PRCP, CRMP1, CEP55, KIF4A, BUB1, SKA1, SIGLEC15, POLQ, INCENP, KIF20B, FAAP100, CKAP2L, EZH2, PCDH10, ASS1, BRCA2, ZMYND8, SAT2, RAD54L, KCNAB2, DLGAP5, CABLES1, ARG2, CHLSN, UNC5B, BIRC3, PIMREG, MLLT11, KIF24, PTK2B, HSD17B2, SCD, SLC12A4, SPINK2, SPC25, WDR62, DIPK2B, SSR3, RTTN, DBF4B, POLE2, MTCL2, CYTL1, KIF2C, CKS2, NCAPD2, SH3TC2, CEACAM19, CNTROB, TOX2, ZNF805, ACSS1, APOBEC3B, ACAT2, GADD45B, GLIPR2, YPEL5, TENT5A, FRY, NCAPG, MICB, GINS1, BDNF, NEIL3, ZNF416, ABCG2, PIF1, ZC3H7B, TUSC3, CD34, MDK, DNAJB9, CENPF, GTSE1, ICMT, ROBO4, CPS1, EPHA2, SUN2, DNA2, BOK, CIP2A, ARMC9, INSIG1, SPAG5, KIF15, HMGA1, SERPINE1, TCF7L1, PSRC1, RPA1, AHDC1, MYLK2, PIM1, FEN1, GSTM3, IL31RA, HSD11B1, UGCG, IL17D, FAM167B, CENPK, CDCA8, TDP1, AURKA, TNFSF18, BGN, CDK1, SPDL1, LTBP1, TGFB2, RGS9, COL1A2, HMGB3, ITGB3BP, CKAP5, ZWINT, ERI1, WARS1, ILF3, FHL2, TMEM156, NOS3, CPAP, SERPINE2, NUSAP1, CXCL12, CTNNB1, TRIP13, CELSR1, CHEK2, ALDH1A1, ID1, BRD8, NID2, ODF2, NCAPG2, SLC26A4, C5orf34, STC1, DHRS1, THOC3, POLA2, NTN4, KAT7, MAPRE2, PLK1, MND1, PFAS, RTKN2, NIPAL2, GGH, TRAIP, RAD21, APLNR, MCM4, CLSPN, CPNE5, HEY1, TYMS, SAPCD2, KIAA0586, RACGAP1, FTL, CFH, CENPH, RHBDF1, CAMK2N1, RRM2, GEMIN2, LAMB3, ETV4, OIP5, TCOF1, PRKAB1, GINS4, OPTN, KIF18A, KIF11, RGCC, PLA2G4C, MAD2L1, NAGA, SMS, HROB, ITPR3, MKI67, APLN, CCDC34, CENPA, WDR25, SYNPO, SACK1D, ARVCF, WDHD1, FIRRM, RTKN, LSM5, RFTN1, MTMR10, CEP128, FLRT2, GIMAP7, PRIM2, ADAMTS1, CRTAC1, MFAP2, TPCN1, EPB41L1, SPOCK3, CSF3, PTPRF, IL4R, FBLN5, GPR150, PFN2, SLIT2, TRIM13, CDKN3, IFITM10, KHDRBS1, PYGL, DSN1, ANP32E, BMP6, KIF14, FOXM1, LIPG, RENBP, NSD2, LAP3, KNTC1, CLDN1, BAALC, TGFA, SPOCD1, CEP72, CRTC1, TMPO, AIF1L, CCDC150, MCM10, ACTL6A, ECT2, MASTL, OAS2, ARSD, ZDHHC14, GAS2L3, NFKB2, CLU, CRYL1, UVRAG, FADS3, HMGCL, CCN2, LMNB1, FRMD5, TNFRSF4, TXNRD2, TACC3, BLM, LOXL4, RND3, ZSWIM4, SGO1, ZSCAN31, SLC16A6, CDCA3, HSD17B14, DEPDC1, CDC25B, RAD51AP1, ATP8B3, CCNA1, HYAL4, NUCKS1, NUDT15, HTN3, SPC24, POGLUT3, ABHD4, PLAU, HAPLN3, COMT, PHF19, CENPU, VWA8, CEP78, ARL4C, STIL, UBE2C, BIRC5, CEP70, TDRKH, CDKN2C, CCND1, UBE2T, C9orf40, DRP2, ZGRF1, RAD54B, FOXS1, DSCC1, IL4I1, CCNB1, SELENOM, GPRC5B, ANLN, HASPIN, KIF18B, CORO1A, ITGA11, EFEMP1, FANCA, TMSB15A, NUP205, SCUBE3, SULT1A1, EVI2B, NUP107, NEK6, ORC6, RAD18, SDC4, NCAPH, LRR1, HJURP, IMMP2L, CCN1, MX2, RPS6KA2, PBK, DUSP19, TMEM71, WNK4, CENPW, CDK5RAP2, RUMY2, E2F2, CDCA5, CENPE, SKA3, BORA, OLFML3, TM6SF1, SCARA3, EHBP1L1, FBXO5, MAP3K14, GRAMD4, HMGB1, PSORS1C1, CCDC77, PGP, RGS3, P2RX4, FABP4, ABCC3, LPIN3, MELK, RRAGB, NDC1, IL33R, HTRA1, CKAP2, CENPN, CSRP1, TUBA1C, C1QTNF6, PRR11, TMEM63B, CKS1B, PVR, MIS18A, F2RL3, TNFAIP3, NQO1, ODC1, BMF, IL32, POLE, RTL10, LIN9, ADCY7, TACSTD2
